Paper: PMC13392477
Gene lists read by software from the paper's tables and supplementary files (Rummagene). Names were converted to human gene symbols, whatever the organism studied; row order is not kept.

Column: 41467_2026_73933_MOESM3_ESM.xlsx-SRCC_signature-Table_1_The_SRCC_signature_gene_set
Genes (946): AARD, ABCA6, ABCA8, ABCA9, ABCC9, ABCD2, ABI3BP, ABRA, ACKR1, ACTA1, ACTA2, ACTC1, ACTG2, ACTN2, ADAM29, ADAM33, ADAMTS8, ADAMTSL1, ADAMTSL3, ADCY2, ADCY5, ADCYAP1, ADCYAP1R1, ADGRB3, ADHFE1, ADIPOQ, ADRA1A, ADRB3, AFF3, AGTR2, AICDA, AKAP12, AKAP6, AKT3, AMPH, AMTN, ANGPTL1, ANGPTL7, ANK2, ANKRD34C, ANKRD44, ANKRD55, ANKS1B, AOC3, AOX1, AQP4, AR, ARC, ARHGAP15, ARHGAP20, ARHGAP25, ARHGEF18, ARHGEF25, ARHGEF26, ARPP21, ARRDC5, ART3, ASB11, ASB2, ASB5, ASPA, ASPN, ASXL3, ATP1A2, ATP2B2, ATP2B3, ATP2B4, ATP4A, ATP4B, ATP6V1G2, B4GALNT2, BAALC, BACH2, BAG2, BANK1, BARX1, BCHE, BCL2, BEND4, BEND5, BEST2, BHLHE22, BHMT2, BLK, BMERB1, BMP10, BMP3, BMPER, BNC1, BNC2, BOC, BPIFB2, BRINP2, BRINP3, BTK, BTLA, C10orf105, C10orf71, C14orf132, C16orf54, C16orf89, C1QTNF2, C1QTNF4, C1QTNF7, C1orf94, C4B, C7, C8orf88, CACNA1C, CACNA1G, CACNA1H, CACNA2D1, CACNB2, CADM2, CADM3, CALB1, CALD1, CALY, CAMK2A, CAMK4, CAND2, CAP2, CARTPT, CASQ1, CASQ2, CAV1, CAVIN2, CBFA2T3, CBLN1, CCDC136, CCDC178, CCDC180, CCDC69, CCDC80, CCDC9B, CCIN, CCKAR, CCL11, CCL19, CCL21, CCN5, CCR7, CD19, CD22, CD300LG, CD37, CD40LG, CD5L, CD69, CD72, CD79A, CD79B, CDC42EP3, CDH10, CDH19, CDO1, CELF2, CFD, CFHR1, CFL2, CHAT, CHL1, CHODL, CHRDL1, CHRDL2, CHRM2, CHRNA3, CILP, CIMAP1A, CKMT2, CLEC12B, CLEC3B, CLEC4G, CLEC9A, CLIP3, CLMP, CLVS2, CMA1, CMTM5, CMYA5, CNGA3, CNKSR2, CNN1, CNR1, CNR2, CNTN1, CNTN2, CNTN4, COL14A1, COL19A1, COL25A1, COL4A3, COL4A4, COL4A6, COLEC12, CORO1A, CORO2B, CORO6, CPE, CPEB1, CPED1, CPXM1, CPXM2, CR2, CRHBP, CRLF2, CRP, CRTAC1, CRYAB, CSDC2, CSPG4, CSRP1, CTNNA3, CTNND2, CTSG, CTXN2, CTXN3, CXCL12, CXCL13, CXCR5, CYFIP2, CYP1B1, CYSLTR1, DAAM2, DACT3, DAZL, DBX2, DCAF12L2, DCDC2C, DCLK1, DCLK2, DCN, DCX, DDR2, DEFB124, DES, DGKG, DIXDC1, DLG2, DMD, DMPK, DNAJB5, DNAJB8, DOCK2, DOCK3, DPP6, DPT, DPY19L2, DPYSL3, DRC11L, DRD5, DRP2, DSEL, DTHD1, DTNA, DTX1, DZIP1, EBF1, ECRG4, EFEMP1, ELANE, ELAVL4, EML1, ENAM, ENOX1, ENPP3, EPHA3, EPHA5, EPHA6, EPHA7, EPM2A, F13A1, FABP12, FABP4, FAM107A, FAM124A, FAM163A, FAM181A, FAM216B, FAT3, FAT4, FAXC, FAXDC2, FBLN5, FBXL22, FBXL7, FBXO32, FCER1A, FCER2, FCMR, FCRL1, FCRLA, FERMT2, FEV, FFAR1, FGF10, FGF14, FGF2, FGF5, FGF7, FGFR1, FHL1, FHOD3, FILIP1, FILIP1L, FLG, FLG2, FLNA, FLNC, FLRT1, FLRT2, FLT3, FMO1, FNBP1, FOXF1, FOXI2, FOXP2, FRMPD3, FRRS1L, FRZB, FXYD1, FXYD6, GABRA1, GABRA5, GADL1, GALNT13, GALNT9, GALNTL6, GALR1, GAP43, GAPDHS, GAPT, GAS1, GASK1A, GAST, GDF10, GDF2, GFPT2, GFRA1, GFRA2, GFRA4, GHR, GHSR, GIMAP1, GJA8, GKN2, GLI3, GLIS1, GLP2R, GLRA3, GNAO1, GNG2, GNG7, GNG8, GP1BA, GPER1, GPM6A, GPM6B, GPR135, GPR15, GPR17, GPR174, GPR18, GPR26, GPR33, GPR52, GPR6, GPR88, GPRASP1, GREM1, GREM2, GRIA1, GRIK3, GRIK5, GRIN2A, GRM5, GRPR, GSTM5, GTF2A1L, GTSF1L, GYPA, GYPC, H1-7, HAND2, HEPACAM2, HHATL, HHIP, HLA-DOB, HLF, HMCN1, HMCN2, HMGCLL1, HPSE2, HRNR, HS6ST3, HSF5, HSPB2, HSPB3, HSPB6, HSPB7, HSPB8, HTR2A, HTR3A, HTR7, HVCN1, IDO1, IGF1, IGFBP5, IGFN1, IGSF10, IKZF1, IKZF3, IL10RA, IL12B, IL16, IL21, IL31RA, INA, INMT, IQCM, IRAG1, IRAG2, ISL1, ISL2, ITGA5, ITGA7, ITGA8, ITGA9, ITGAD, ITGB1BP2, ITIH5, ITK, ITM2A, ITPR1, JAKMIP2, JAM2, JPH2, KANK2, KCNA1, KCNA2, KCNA5, KCNB1, KCNC2, KCNIP1, KCNJ1, KCNK12, KCNK16, KCNK2, KCNK3, KCNMA1, KCNMB1, KCNQ5, KCNS2, KCNT2, KCTD8, KERA, KHDRBS2, KIAA0408, KLF17, KLHL14, KLHL4, KLHL40, KLHL41, KLHL6, KRT1, KRT222, KRT24, KRT73, KRT82, LAMA2, LAYN, LCN10, LCN6, LDB3, LECT2, LGI1, LGI2, LGI4, LHCGR, LHFPL4, LIMS2, LINGO3, LIX1, LMO1, LMO3, LMOD1, LONRF2, LPAR4, LPP, LRFN5, LRRC10B, LRRC18, LRRC3B, LRRC7, LRRN4CL, LRRTM1, LRRTM3, LSAMP, LTBP1, LTF, LY86, LY9, LYL1, LYVE1, MAB21L2, MADCAM1, MAGEE2, MAMDC2, MAP1A, MAP1B, MAP6, MAPK10, MAPK4, MAPT, MB, MEDAG, MEF2C, MEOX1, MEOX2, METTL21C, METTL24, MFAP4, MFAP5, MGARP, MGP, MMRN1, MORN5, MPDZ, MPEG1, MRGPRD, MRGPRF, MS4A1, MSRB3, MTCL3, MTUS2, MUC16, MUC2, MUSK, MYBPC2, MYH11, MYL2, MYL9, MYLK, MYO1G, MYOC, MYOCD, MYOM1, MYOT, MYOZ2, NACAD, NAP1L2, NAP1L3, NAV3, NBEA, NCAM1, NCKAP1L, NCS1, NECAB1, NEFM, NEGR1, NETO1, NEUROD4, NEXMIF, NEXN, NFASC, NGB, NGFR, NHSL2, NIBAN1, NIBAN3, NKAPL, NKX2-2, NKX2-5, NKX3-2, NLGN1, NLGN3, NLRC3, NNAT, NOL4, NOS1, NOVA1, NPAS4, NPPC, NPTX1, NPY2R, NPY5R, NRG3, NRK, NRSN1, NRXN1, NRXN2, NRXN3, NSG2, NT5C1A, NTN1, NTRK3, NUGGC, NXPE2, NXPE4, NXPH3, OGN, OLFM3, OMD, OR1L6, OR2A1, OR2L13, OR52N4, OR56B1, OR5B21, OR5K2, OR6K3, P2RX2, P2RX5, P2RY10, P2RY12, P2RY14, PABPC4L, PABPC5, PABPN1L, PALLD, PAX5, PCBP3, PCDH10, PCDH11X, PCDH7, PCDH9, PCSK1, PCSK2, PDE1C, PDE2A, PDE3A, PDE7B, PDHA2, PDK4, PDLIM3, PDZD4, PDZRN3, PDZRN4, PEBP4, PEG3, PENK, PGM5, PGR, PHLDB2, PHOX2A, PHOX2B, PI16, PIK3CG, PIP, PIRT, PIWIL1, PKHD1L1, PKNOX2, PLA2G2C, PLA2G4C, PLCXD3, PLD4, PLIN1, PLIN4, PLN, PLP1, PLPPR5, PLXNA4, PMP2, PNCK, PNOC, PODN, POPDC1, POPDC2, POU2F2, POU3F1, POU6F1, PPFIA2, PPP1R12B, PPP1R14A, PPP1R16B, PPP1R17, PRDM8, PRELP, PRG4, PRICKLE2, PRIMA1, PRKAR2B, PRKCB, PRKG1, PRLHR, PROKR2, PRPH, PRRG3, PRUNE2, PSD, PTCH2, PTCHD1, PTGDS, PTGER1, PTGFR, PTGIS, PTPN5, PTPRC, PTPRN, PTPRQ, PURG, PVALB, PWWP3B, PYGM, RAB23, RAB9B, RANBP3L, RASAL3, RASGRP2, RASSF2, RBFOX3, RBM24, RBMS3, RBPMS2, RCAN2, RCSD1, RCVRN, RECK, REEP1, REEP2, RERG, RERGL, RETN, RFTN1, RGMA, RGS22, RGS4, RHOH, RIC3, RIMBP2, RIPOR2, RIT2, RNF112, RNF150, RNF180, RORB, RPE65, RPL17-C18orf32, RPRM, RSPO1, RSPO2, RSPO3, RTL1, RTL3, RTL5, RXRG, RYR3, S100Z, SAMD4A, SASH3, SBSPON, SCARA5, SCG2, SCHIP1, SCIMP, SCN11A, SCN2B, SCN3A, SCN4B, SCN7A, SCRG1, SELL, SELP, SERPINA9, SERPINB11, SERTM1, SERTM2, SETBP1, SEZ6L, SFRP1, SFRP2, SFTPC, SGCA, SGCD, SH3GL2, SHC3, SHC4, SHISA3, SHISA8, SHISAL1, SHISAL2A, SHISAL2B, SIAH3, SIM1, SIT1, SIX2, SIX6, SLA, SLAMF6, SLC18A3, SLC1A2, SLC24A5, SLC26A7, SLC2A4, SLC5A7, SLC7A13, SLC7A14, SLC8A1, SLC8A2, SLFN14, SLIT2, SLIT3, SLITRK2, SLITRK3, SLITRK5, SLITRK6, SMAD9, SMOC2, SMPX, SMTN, SMYD1, SNAP91, SNTG2, SORBS1, SORCS1, SORCS3, SOX1, SOX15, SP140, SPARCL1, SPEG, SPHKAP, SPOCK3, SPON1, SPX, SRPX, SSBP2, SSC5D, SST, ST8SIA1, ST8SIA3, STAP1, STARD9, STEAP4, STMN2, STMN4, STON1, STUM, SUSD5, SV2C, SVEP1, SVIL, SYN1, SYNC, SYNE1, SYNM, SYNPO2, SYT10, SYT11, SYT16, SYT4, TAAR1, TAC1, TACR1, TACR2, TAFA4, TAGLN, TAGLN3, TBC1D10C, TCEAL5, TCEAL6, TCEAL7, TCF21, TCF23, TCL1A, TESPA1, TGFB1I1, THBS4, THRSP, TIMD4, TLL1, TLR6, TLR7, TMC8, TMEFF2, TMEM100, TMEM132C, TMEM156, TMEM215, TMEM252, TMEM255A, TMEM35A, TMEM47, TMEM61, TMOD1, TMPRSS11B, TMPRSS15, TNC, TNFRSF13B, TNFRSF13C, TNFSF8, TNN, TNNI3K, TNR, TNS1, TNXB, TOX, TPM1, TPM2, TPO, TRAF3IP3, TRIM55, TRIM9, TRPC1, TRPC4, TSHB, TSHZ3, TSPAN7, TTC24, TTLL7, TUBA1A, TUNAR, TWIST2, TXLNB, UGT2B28, UNC80, UNCX, UTS2B, VEGFD, VIP, VIPR2, VIT, VPREB3, VSTM2A, VSTM4, VWC2, WDFY4, WNT16, WNT2B, WNT9A, WSCD2, XIRP2, XKR4, ZBTB16, ZCCHC18, ZCCHC24, ZDHHC15, ZEB1, ZFHX4, ZFPM2, ZIC3, ZMAT1, ZNF385B, ZNF454, ZNF831
